Paper: PMC12298461
Gene lists read by software from the paper's tables and supplementary files (Rummagene). Names were converted to human gene symbols, whatever the organism studied; row order is not kept.

Column: jpm-15-00309.nxml-Table_1-Gene_Alteration
Genes (18): ATRX, BMP7, CDKN2A, CTNNB1, EGFR, EZH2, FGFR2, HES6, HIF1A, HSPA5, LAMA2, NEUROD1, OTX2, RET, SETD2, SMARCA4, SMARCB1, STAT3
